Paper: PMC11929770
Gene lists read by software from the paper's tables and supplementary files (Rummagene). Names were converted to human gene symbols, whatever the organism studied; row order is not kept.

Column: 42003_2025_7903_MOESM4_ESM.xlsx-Fig_2B-Unnamed_0
Genes (6): SLIT2, NGF, SERPINF1, CNTF, BDNF, GDNF
